Paper: PMC12822184 (part 2 of 4)
Gene lists read by software from the paper's tables and supplementary files (Rummagene). Names were converted to human gene symbols, whatever the organism studied; row order is not kept.

Column: 13046_2025_3586_MOESM2_ESM.xlsx-GBC-SD-R_vs_GBC-SD-Unnamed_1
Genes (1876): DYNC2I2, TGFBI, CCDC177, ST6GALNAC3, PUSL1, LEPR, GPER1, RCAN2, TMEM132A, A2ML1, PPP1R3F, ARSJ, SELENOP, SYT7, FBLN7, LDLR, NID1, STC2, RFC2, EVA1A, SH3RF2, SHCBP1, HOXB2, PCNA, MSTN, AQP3, CASTOR2, TMEM123, EME1, CST1, SLC9A9, EFHD1, TSHZ1, GFRA2, FYN, E2F2, SBK1, NUP85, TBX21, CHAT, RAB11FIP4, PTCH1, CALHM3, ADAMTS7, TNFRSF10A, NR4A1, SLC25A19, ACTBL2, CAMK1G, FSD1, DTL, MMEL1, FAS, SULT1A1, KNTC1, SLC7A8, SIVA1, LAS1L, COBL, SERPINE1, FAM222A, CACNA1H, FOXO4, RBM44, PPCDC, MAP3K5, SGCE, LMBR1L, RCN1, WDR77, CEMIP2, CCDC85A, LPIN1, GSTM2, MUC7, PKMYT1, LAG3, MORN5, TCF7L2, ANXA9, ATOH8, SECTM1, TM4SF19, GDA, MYO7A, NBEA, CFAP58, ESCO2, HLA-DMB, NOL6, MAPT, NLRP4, NFASC, APC2, CENPH, NDUFAF8, ERN2, ULK1, KRT17, RASSF1, ASTL, TRIM14, LRR1, GPA33, MYL2, GAL, TUBB4A, FANCA, RNASEH2A, DACT1, PSD3, HAPLN2, NPC1L1, ARHGAP24, BST2, ACTL8, EGF, IFT70B, ITGA1, EDN2, MS4A15, ETV1, TRIM22, TUBB2A, ZNF268, ZNF391, A2M, SLC5A1, GEM, CCDC71L, PARP2, SLC39A12, ETV4, KLK8, KLK10, LHPP, TSNARE1, PLEKHA4, CCDC92, CUBN, NOP16, ST3GAL5, SIX2, HIRIP3, AKR1B10, ZNRD2, SLC6A16, PCDH7, TGM1, GABARAPL1, CCR9, SIK2, CRYBG3, NR2F1, PCDHB10, TFAP4, PDE1C, TEKT3, C19orf33, PADI1, ALG3, NAAA, MELK, GJA1, TUBA1A, NCAPG, DDB2, SLF1, SP5, TREML2, PTGS1, GJB3, RERE, KRT35, DKK3, RND2, TLR9, DHODH, GALNT5, METTL9, CENPO, UQCC5, PRKN, NUP43, MAP2K6, PLA2G3, METTL8, CDK1, AIFM3, MT1F, KLRC2, COL1A1, KCNK9, ARHGAP18, CLCA2, SHD, EPHA8, KCNN3, TMEM94, RRM2, FLRT1, HDAC5, BEX4, ACOX2, EEF1AKMT4, SLC2A3, SUSD4, NDUFAF6, SPC24, SYNPR, GPRIN3, TEFM, TRAPPC9, CYP51A1, MYBL2, OR51B2, PRB2, EDNRA, RHBG, BANK1, ACSL1, SOX9, NR2C2AP, C9orf50, IFITM10, ENPP2, GRHL3, MRTO4, CYP4F11, IL17RD, EIF6, RARRES2, DRICH1, TM7SF3, TBC1D2, ACAT2, AASS, CA2, TONSL, CCL26, RFC4, GNG11, COL4A5, BCS1L, GPAT2, GPR19, TGFBR2, FGF19, ASCL5, HDAC4, NYAP2, KLC4, AQP7, FZD9, PARP8, H4C1, ISLR, WDR43, SSBP3, KLHL41, PAK5, TPH1, CCNJ, PRIMA1, ABCG2, SOSTDC1, NEO1, ZNF80, CENPW, NOP56, LAMA3, MSMO1, C3orf80, CSRNP3, CCDC102B, CLN6, AZGP1, SORBS2, IGFLR1, PPP1R1A, RBM46, PRTN3, ZNF827, FRAT1, PRSS23, FAM78A, ANXA8L1, FOXN3, TSPAN9, TIMM21, HAS2, KIAA1549L, PSCA, TK1, KLRC3, IMPG2, TPRG1, VWA5B2, HBG2, UTP4, PRRX1, CD24, INHBE, FAM78B, TMEM106A, PDSS1, PARM1, NEURL1, TLR1, LRATD2, AKAP13, MESP1, CCSER1, UBE2C, DBF4B, MVD, FAM111B, TUBA4A, LAMP3, PSG2, HIVEP3, MINDY4, TRIP6, CHST4, NLGN3, EMP1, CAMK2D, ALOX15B, TCF12, FAM117A, TSACC, ABLIM2, PRKG1, RND3, KRT34, SHF, SSC4D, FIGNL2, FANCG, PAAF1, RGS5, LRMDA, ODAM, GRIN2B, MBD5, STON1, UBXN11, ADAMTS6, MCM4, AMBRA1, ALPG, SLC25A37, PTK6, HSPA12B, KRTAP3-1, SPC25, TUBA1B, DNAJB4, PRKCQ, NAV3, ABTB1, GRB10, CPT1C, POLR3K, SPRED3, PREX1, PLEKHB1, MCM8, KMO, CTSO, LYPD5, MSI2, NRSN2, PHLDA1, NUDT1, PRG2, HAPLN1, ZNF695, ZCCHC12, MCM2, NR3C2, ZNF488, SLC6A20, MAD2L1, CPA4, DCLK1, PPIH, C3, GGN, TCEA3, NFIL3, LASP1NB, FBXW10, CCN3, PDZD2, CTIF, ADORA2B, ITGAX, KLK11, CMKLR1, CTH, CCNE1, PRSS22, MYO15A, OTUD7A, PROK1, PDE11A, CPS1, NKD2, TMPRSS2, NPM3, BDH2, CMBL, TBX2, CCDC34, AVPR1A, COMTD1, ACP3, ERP27, DSC2, KIF18B, ACVRL1, CENPI, KCTD12, CTXND2, TP53INP2, TERT, CRPPA, SYTL5, SNTB1, HLA-DQA1, TAGLN, ANXA8, ZNF350, STX11, TRO, RPS6KA2, SAA1, SLC2A1, EFNA5, AGPAT4, KRT13, NATD1, GATA2, CENPK, DEPP1, KRT81, APOL3, COL18A1, ZNF516, SOX4, GADD45GIP1, TMEM243, HRNR, TCP11L2, MXD4, LHFPL6, ZNF697, PSMB10, GNGT1, CTPS1, BAX, TMEM61, CD177, MZT2A, NTSR1, CYP26A1, HAS3, ATAD3A, PLSCR1, SAMD5, PRDM8, MEX3B, TMEM45B, EXD3, ZFP30, S100A11, CDKN2C, PDE4D, PTP4A3, CPNE7, TANK, KLF8, PODXL2, HABP2, KLRK1, TEX19, ADGRF1, BBS9, ZC3H11C, PCDHGB7, ACSBG1, CHST13, CHN2, MCM5, PDLIM1, NPW, PAGE4, IL21R, POLR1G, GBP2, MARCHF4, GNG13, ARMH4, ANKLE1, KCNJ10, TRIM73, ST6GAL1, ATP2A1, CIMIP2C, GABRE, SLPI, SGPP2, CRIP1, EPAS1, IFI35, MRPL40, KLK5, DDT, NECTIN4, HMGCS1, DCLRE1A, GNAZ, IQSEC3, PHETA1, TREH, FNDC1, DAPP1, TMEM170B, DLL1, ATRX, DYDC2, RNF128, LACTB2, XYLT1, UCP2, CMYA5, SPATA31A6, FLT4, USP26, SERPINB7, TBC1D16, NCKAP5L, SH2D1B, APH1B, TIGD1, FAM117B, PRSS33, CNTRL, GRIN3B, RAB9B, YPEL4, PXDN, PCLAF, GSN, SHC4, P2RY6, RGS6, P2RX5, HOXB3, STYXL2, WDR90, HPGD, SERTAD4, AGO4, MRM1, SLC29A4, ADAM32, SMYD3, CELF5, ATF3, MLEC, MAPK15, PFAS, MESP2, PROS1, CDON, MEF2C, SDC1, VGLL4, ACOXL, IFI44, WDR76, LIFR, EXO1, LRRC75B, MGME1, BACH2, DYNC2H1, INSYN1, PPARA, KRT14, ALPK2, VIL1, THAP10, DNAH2, CACNB2, URM1, FANCD2, CAPS2, CYSRT1, TACSTD2, ENC1, CD19, IRAG2, WNT16, SUV39H1, TYMS, AKR1C1, RRS1, SKOR1, RPH3A, MTHFD1, RAET1L, HCN4, ACVR2B, MACROD2, EVL, ITPR2, ASF1B, FLG2, OAS1, CXCR2, GAS7, EGR3, LETMD1, ZNF648, HROB, HK2, CACNA2D2, CACNA1E, BARD1, CYP4F3, AKR1C2, TXN, BCAS3, SRM, SYT8, NTNG2, BTBD3, ARK2C, PCDHB14, UST, CCNJL, IGF2BP3, PROM2, TGFBR3L, PLEKHN1, PLEKHO1, GALNT4, FRMPD2, UPK2, IGFBP6, RNASE4, CNGB1, NTS, TRAPPC6A, CDCA5, PATJ, P2RX1, VAX2, OVGP1, TAF4B, MITF, RND1, E2F8, CAPN6, SLC2A6, CALHM5, MAFA, NOS2, PPARG, SLC26A11, B3GALT4, SNRNP25, FUT3, TNFRSF1B, PIK3R5, MLLT3, TMEM141, MYOF, NIPSNAP1, CENPP, PHLPP1, TLR5, SCML1, FAM131B, BMP6, SH3GL3, TMEFF1, ANK1, TSC22D3, DHDH, MYBL1, BLVRB, SLC38A2, PPM1L, TMEM40, BRCA1, TANC2, NRG4, ISM1, WFDC1, CD33, SH2D3C, KCTD16, SKIDA1, PSMG4, SACK1A, LTK, ABCA13, LRRC26, TMTC2, SFR1, DYNLT3, EDA, DDX39A, ERICH2, DUSP6, EPHB2, GLDN, SPATA31A1, ADGRD1, TENM3, CHST11, SCD, LAGE3, DCLRE1B, LPAR1, SELPLG, SLC26A7, PITX3, PLD1, ERMN, CLIC5, NLRP12, MYC, HGFAC, DHCR7, GLIS1, DDX49, FOXO3B, KITLG, PIK3CD, IFI27, PDE5A, FLRT3, URB1, CHRNB4, FDX2, NOG, ZNF20, TFDP2, MAP3K12, FAT4, PABIR2, KRTAP2-3, ASIC1, HES1, TTF2, ARID5A, NPR3, ENTREP2, PLCXD2, CDKN1A, TPTEP2-CSNK1E, BDNF, NR3C1, COMMD4, EPSTI1, TMEM126A, ITIH5, ROCK2, ADAM19, SERHL2, DAPL1, CD4, NOVA2, DHCR24, ADCYAP1R1, PAM16, CCDC146, SPIB, ABCA12, MGLL, ATAD3B, FOS, KRT4, BRSK1, CD37, CRACD, GRIP1, SLC45A1, CACNA1C, CYP46A1, ALOX15, FBF1, ALYREF, ZSWIM4, IRS1, IDI1, C8orf44-SGK3, TBXAS1, PLAC8, SSH1, NCMAP, PTPRN2, ZFYVE28, THBS2, NUPR1, PPP2R3B, SKA3, KLHL31, RBM15B, TLCD1, GRAP2, USP1, BMF, TEDC1, GPM6A, MACC1, FBN2, PAM, GUCA1C, IKBIP, KRT6A, HID1, BLM, LMOD1, CYTH3, POP5, PLA2R1, CACNA1S, ANO7, DYRK1B, PNPO, RRM1, MAPK10, CARMIL3, SLCO5A1, KLRC4, XYLB, CADM4, ANXA1, SLC38A5, GSTA1, ADAMTSL2, ACVR2A, TIMP3, SUSD2, LIPG, CACFD1, PTPRR, LRG1, LIG1, FGD3, ASAP3, GUCY1A2, C5, PRICKLE1, CEMP1, HYPK, KRTAP4-12, PDE7B, KIF3C, ITGB3, WDR97, TMEM171, NCALD, PCDHB9, SHANK1, C3orf52, SLC43A3, YAP1, POLE2, REXO5, LIN54, FDXR, MSX1, PCSK4, ZFHX2, ARHGEF15, RAD51AP1, ISG20, CD74, WLS, PSMC3IP, RGS4, DDIAS, PNPLA3, NINL, PTPRG, ALDH3A1, EFR3B, WDR4, PLCB1, ZNF117, CARNS1, OPN3, NTF3, L3MBTL3, CLCNKB, ESAM, UPP1, FOXM1, TAFA3, GCNT4, POLQ, LSS, MCHR2, EFCAB10, PDGFA, CHD5, CA5B, HSPE1, MAP1LC3B2, IPO4, GOLGA6L4, INKA1, RIBC2, PCOLCE2, KRT86, PMFBP1, SLC27A2, MDFIC, C15orf62, HAUS7, GRAMD2A, SLC1A2, RHOBTB1, DMRTC1, ADAMTS4, INPP5F, NUP155, BTG2, OBSCN, PNPLA5, CILK1, RPA3, SH2D5, HS3ST5, C11orf68, PBX1, NKAIN1, ACTR3C, MTFP1, MAMDC4, POGLUT3, CCDC33, SHC3, UNC13D, ARRDC4, KRT15, ADAMTS16, SRPX2, FOXQ1, QPRT, SMPD3, CGNL1, KIRREL2, GPR87, IGSF1, CNTN2, PSG4, SLC16A9, KRT77, CCDC51, SMCO4, CORO2B, TAF9B, C1QBP, CCDC15, FBXO5, RAB31, RGL1, HLA-DQB1, PWWP3B, MND1, TFPI, MASTL, NEIL3, ESM1, MAML2, CACNA1I, GCSAM, PNPLA1, CEMIP, KRT16, GEN1, ZNF280D, ITGB5, GRIN3A, CACNG6, ADCY5, CD68, GJB1, NREP, SERPINF1, GJA3, CACNA1G, CEP72, IGFL1, FUOM, LRIT3, GMNN, LYZ, EBI3, TSPAN7, PIGW, KRTAP4-7, FAM25A, FOSL1, STC1, LIMD2, HPRT1, SFXN2, MAML3, FOXP2, MAN1C1, CXCR6, HSPH1, CYTH4, DNALI1, GGT7, CD79B, FHL2, PCSK9, SLC39A8, NR4A3, PRR36, NRXN2, DES, HERC6, ATP8B3, TRAIP, SYT5, GLUL, PAQR8, PI3, SERPINA5, ZNF254, HOXC8, IL20RA, KIF21B, SLC16A7, FERMT1, RDH10, PLK2, AFAP1L2, OGDHL, NMNAT1, HELLS, SNAP91, TMEM132B, ANXA3, MTUS2, GPRASP1, PCDHB7, WNT4, BDKRB2, MARCHF1, MGAM2, SARDH, SCN4A, CYP24A1, SC5D, ATP8B4, ADAMTS2, SHANK2, ZBTB25, TESK2, FN1, GCNT3, HSD11B1L, HSPD1, MANEAL, MROH7, ZCWPW1, RASGEF1C, CPXM1, NLRP5, OIP5, PRB1, KLHL24, OLFML3, TRPV4, MUC2, RTTN, RFC5, PHF21A, SPTSSB, CTNNAL1, TNFRSF6B, ZBED2, KDM7A, MCTP2, COL3A1, SEMA6C, CTNNBIP1, S100P, SPRY3, H3C10, VILL, ZC3H11B, HIPK2, NXF3, PRXL2A, LY6D, VWF, NFATC4, IRX4, CTNNA2, PRIM1, FRMPD1, ITGA7, E2F7, NOX3, WNT10A, GOLGA6C, RAD51C, AURKB, GNG7, S100A2, EREG, IL17RB, STRA6, NOTUM, AEN, MLLT6, EYA4, BRIP1, NHLH1, BCL2L15, GPR161, GAST, CST6, RGPD3, NOLC1, ENOSF1, MYO10, RASA4B, CACNA2D3, H1-2, EIF4E1B, TTPA, RENBP, FCHSD1, MYBPC3, AREG, DBNDD2, SAMD11, SEMA4C, ATP12A, ODC1, DCAF6, ISG15, CD226, GPRIN2, SLC5A2, DOCK11, F10, NME1, ASTN2, ARL15, SESN1, AUH, TMEM253, BTBD9, PSG5, HSD17B8, PCDH19, TRMT1, CLTB, PCDH12, FANCI, TMEM169, MCF2L, DTYMK, ATP6V0A4, CCDC183, SDR42E2, CIITA, RADX, GAL3ST1, EXOSC5, SPMIP4, SERPINB2, TCN1, GPR62, CSNK2A3, ORC3, CDT1, KIF24, ASNS, CD22, CCNP, PARP10, PCDHGA10, CAB39L, CCDC61, CENPM, PRELP, CHD9NB, NEMP1, CCNG2, EOMES, SDCBP2, ACTA2, SULT2B1, GRM8, SRCIN1, GINS2, NWD2, MEGF8, BEAN1, TMEM265, ZNF821, WNT6, H3C6, GREB1, BCL11B, HMGCR, ANTXR2, ZNF608, DOCK4, CHST1, NFIA, EXTL1, SPRY1, FBXW10B, PTHLH, RNF125, ARSI, TSPAN2, SLC40A1, CDKL5, GAL3ST4, ESPNL, COL7A1, ALDH1A2, CALB1, ATXN1, RBKS, POLD3, HS3ST1, MAFB, S100A3, EED, SYT1, OAS3, TMEM53, SLCO4C1, NKD1, MTFR2, COL15A1, RAB40B, PLA2G4A, MYL9, PDX1, BHLHA9, FOXE3, SIRT4, KDM5B, TCF4, IQGAP2, ABCG1, MACROD1, GFPT2, ERV3-1, CD164L2, CLSTN2, YPEL1, FXYD6, ALDH3B1, COL17A1, STRC, MMP11, TRPM5, LRRN4, MBOAT1, NXPH3, SORCS2, VAMP5, DEPTOR, CHAF1A, FLG, TRPV6, RD3, KLK7, VASH2, PMEL, MRPL11, SH2D2A, CHAC1, SMIM14, CREB3L1, DBH, LOXL4, DSN1, CKLF, BTBD2, TOMM5, STAMBPL1, CYTH2, POTEC, SYNPO, CAPN5, MYO3B, CLCNKA, FDFT1, P3H2, METTL27, PDZK1, SOX14, ICAM3, IER5L, FZD2, PSG1, RIOX1, SLC16A14, PADI3, CLMP, CDC45, CTRL, RTN2, TC2N, ZNF804A, RAD51, SLC7A10, RIN1, GALNT14, CARMIL1, SBSN, CRYZL2P-SEC16B, KNDC1, PHGR1, FRMD5, SOCS3, MAPK4, ALDH8A1, TM7SF2, RASSF2, SKIL, TNNT2, H2BC21, ABHD14B, GPATCH4, EBF4, CEBPD, DSCC1, POLA2, CMPK2, SCART1, TIPE1, SH3D19, METAP1D, NMU, JPH1, HOXA3, GRID1, TEDC2, GPAT3, UPK3B, DONSON, DNAJC18, SPTLC3, CCNE2, ANGPT2, KLHDC8A, MT1X, NCAPH2, FAM216A, BDH1, TNFRSF10C, KCNQ1, CD200, ADORA2A, KIF26B, ALDH2, NRXN1, OSBPL8, ZPLD1, CDKN1C, PCDHB11, GINS4, RDM1, HLA-DOB, PNRC1, GBP1, CTSS, EFNA4-EFNA3, MPDZ, TIMM8A, CHCHD4, IQANK1, NCAPH, BMERB1, RGS9, FBXO6, LGALS1, TMCC2, COL11A2, GLA, DHRS3, GLYAT, CCR1, PRDM16, XRCC2, CAVIN2, CIP2A, RNF122, ACBD7, SLC4A5, RGS3, DCDC2B, KDM6B, COL4A6, SPNS3, HMGN2, SLC6A6, PHF24, GSDME, ZNF789, TNFSF12-TNFSF13, MYO19, FBXO4, TMEM35B, CCDC40, CITED1, CTHRC1, ZNF132, CORO7, DPYSL3, PLTP, AZIN2, ANKRD1, DSTYK, SLC35A3, KLHDC7A, SFN, SNED1, CDC6, IGDCC3, PSG9, EGR2, KLF12, CEL, GDF15, NGFR, PCDHA7, OXCT1, OVOL2, LCN2, IGFL2, PDZD7, ARSD, TECTA, RCC1, PROCR, IFI6, ISCU, CENPU, SATB2, HASPIN, PRODH, FOXD1, EGR1, HLA-DOA, NSMF, PCDHA10, ANKRD2, C20orf204, GSTA2, GOLGA6D, NAV1, PRKAR2B, IQCC, PLK3, TCF19, TENT5C, RUFY4, DNM1, CLDN2, F3, MEIS3, PAK1IP1, ALDH1L2, SLC7A7, METTL1, INPP5J, FER, HEY2, CFB, GAMT, MTHFR, ERVMER34-1, RAB43, RASD2, MEGF6, PHLDA3, FGF1, SPP1, CHAC2, BCL6, KRT80, ATAD2, MYPN, FUT5, NKX2-1, LRP1B, PPP2R3A, DNAJC9, MAL2, TSC22D1, CLSPN, MLKL, MILR1, BAHCC1, MDM2, ADGRV1, GABRR2, FANCB, FKBP1B, MEGF9, VPS9D1, TMEM107, FIRRM, IFRD2, CSE1L, ABHD12B, UNC5CL, MLPH, DLX2, FAAH2, PAXX, ELF3, RMI2, TMEM266, PSTPIP2, SKA1, LRRC32, TMTC1, PRPS1, PCDHA1, KLF7, KLHL35, IL23A, DISC1, COL6A3, NUAK1, NRIP1, TCTA, ATF7IP, PTRH1, FXYD5, TMEM158, WDHD1, DKK4, MFGE8, TNNC1, PCCA, TDO2, DNAJC12, MRC2, KLRD1, SP9, ANTXR1, ACCS, CCN1, MASP1, ITIH6, GGT6, GNG2, IZUMO1R, SFXN4, KRT7, DPH2, MRPL24, TUBB2B, PA2G4, GFY, SLC2A14, CRLF1, FBXL20, KIF12, LGI3, C20orf202, MAGI1, INHBB, C5orf34, PSTPIP1, MAB21L4, LEMD1, CCBE1, TBX5, CHL1, CASZ1, PCDHGC5, FARSB, IFI30, TNNI1, KCNB1, ZWILCH, CD96, QTRT1, RANBP1, MYH16, CTSK, NCOA2, PIF1, KLHL30, ABLIM3, ARID5B, PRICKLE2, HSD17B7, PRR15L, LSM3, FASN, HSDL2, ZWINT, FGFBP3, URB2, ARRB1, TMEM238, GPRASP3, PTPN22, PRF1, CEP55, ARHGEF25, DHH, RORA, ZDHHC20, GPD1, MAP4K1, LRP2, SMC2, FEN1, PPM1D, FBXO32, KRT5, RUNDC3B, STAB1, OSBPL3, IDH1, EDA2R, AQP7B, CBR3, ORC1, HBE1, EPHB6, SYNDIG1L, PSMG1, SLC1A1, PAQR6, SPRY2, BAMBI, CEACAM21, CORIN, PCDHGA9, MMP7, PPP1R3E, LDLRAD3, TNFSF15, OLFML2B, INSIG1, NYAP1, TENM2, KRT37, ARL4A, PRR15, SLC22A17, AKAP12, DHRS11, ULBP2, RNF43, NSDHL, IL13RA1, MARCHF3, S100A5, TRIM2, IQGAP3, TOMM40, CA14, MANSC4, UBR7, TCOF1, PBXIP1, DDX21, KDR, COL11A1, CDC42EP5, AKAP19, FZD7, CXXC4, TSPAN1, KLRC4-KLRK1, HPCAL4, SLC35G2, CEP152, POLH, MMRN1, FAM111A, TNFRSF19, GJB4, PIDD1, STK17A, DISP2, COL26A1, OLFM2, KRT39, RASSF4, FCGR2A, PCDHGB2, MOCOS, NLGN2, SALL4, PLPP7, CDKAL1, HUNK, GPR153, SDC3, MMS22L, TMEM225B, RECQL4, INPP5D, CHAF1B, MB21D2, HES4, SAMD9L, OSBPL10, AMOT, MUC12, GPC2, TNXB, IGSF9, DDX11, NFE2, BOLA3, SPN, H6PD, SAT1, UBE2T, RASGRP3, HMCN1, CYS1, ERBB4, INKA2, ANGPTL2, TRPV1, ANO4, PHOSPHO1, TRIAP1, SLC16A2, SCN2A, SMIM38, KL, SCUBE1, TLR3, AKAP6, RFC3, ZSCAN2, ACTN2, NAALADL2, RAB44, B3GALT5, DKK1, HDAC9, ALOX5, PLA2G4C, TTBK2, MAGEB17, GADD45B, H2AC18, RBM20, ZFP36L2, APOL2, AKR1C3, ALPP, IGF1R, HAUS2, MDFI, POC1B-GALNT4, COBLL1, CGB2, DACH1, MAPKAPK3, FZD3, CDCA7, BTG4, QDPR, DDX60, NR4A2, ALPL, NCAPG2, GINS1, USH1C, RIMKLB, FRMD3, NAA38, RNF157, TMEM272, RHOXF1, MYH7B, BTG3, SERPINI1, LAD1, SQLE, ACY3, SLC4A8, FBXO10, HRK, DLGAP1, ZFTA, MCM10, SDF2L1, NRP1, P2RX7, PLGLB1, RAPGEF4, MKX, TRIP13, ZNF506, PPP1R1B, IGFN1, EDAR, LIAS, VTN, SLC25A41, RAD54L, PRUNE2, CSTA, WIPI1, COL25A1, SPRY4, MEX3A, CUZD1, RASA4, SCN4B, ARHGAP29, FGF2, LGR4, PLCD1, CIBAR2, CARF, TRABD2B, CECR2, DNAH5, ZBED6, ALDOC, DACT3, NOXO1, WDR62, DDN, ZNF239, SNPH, NTHL1, SHC2, SGK2, FNDC4, HSFX3, SLC13A5, MCTS2, ARSG, C1QL4, FGF9, TRMT61A, DNAI3, PTGES, GRAMD1B, GSTA4, DHFR, SATB1, ATP5MC1, C4BPB, KRT9, GRAMD1A
